Paper: PMC11902603
Gene lists read by software from the paper's tables and supplementary files (Rummagene). Names were converted to human gene symbols, whatever the organism studied; row order is not kept.

Column: hep-81-1304.nxml-TABLE_1-Gene
Genes (6): FAF2 HNRNPUL1 HSD17B13 MTARC1 PNPLA3 SERPINA1

Column: hep-81-1304.nxml-TABLE_3-Gene
Genes (11): ADAMTS7 AP5Z1 CFAP410 CREG2 GRK2 ICOSLG LRP1B MESP1 PNPLA3 SIGLEC15 SLC25A19

Column: hep-81-1304.nxml-TABLE_4-Gene
Genes (19): ABO C8G CDAN1 CHST10 FAAP20 GGA1 HYAL3 LPIN1 NMRK2 PITPNM2 RAD51B RADIL SCYL3 SEMA3F SLMAP SNAPIN TRIM31 UBE4B UGGT1
